Paper: PMC5930406 (part 1 of 2)
Gene lists read by software from the paper's tables and supplementary files (Rummagene). Names were converted to human gene symbols, whatever the organism studied; row order is not kept.

Column: supp_RA117.000014_4537_2_supp_64130_p3kflr.xls-all_table2-Gene
Caption: Supplemental Data
Genes (2077): OR10H5 SLC35E1 MAPK10 DRC3 IKZF1 TMEM151A SACM1L ADH5 GTF2H5 FBXL5 CARS1 BCL6 RNF113A TSR2 CDC20B RAD54B POLDIP2 RFX5 CENPP SSBP4 LXN LPIN1 COX19 COA8 HAUS6 H2AZ1 EIF4H HSFX1 PIN4 RFC2 FAH KYAT3 TPRA1 SHMT2 TNFRSF14 MPP1 FABP1 SEH1L BCL2L2 KCTD17 FOXRED2 HLA-E LDAH FAM9C SHD CRBN ACYP1 TRIM69 PARVA OXCT2 MTERF2 TTC39A CIDEC ICAM4 MRPS5 GRIK2 TOMM40 ACSL4 HSD3B2 TRAPPC3 TWSG1 PTGS2 METTL6 TAX1BP3 WDTC1 NMRAL1 CRK ZFAND1 IQUB ZRANB2 ENTREP1 LRRC23 VPS11 RUSF1 DOCK7 DDX4 TRIM28 SEMA3D TRAK2 THUMPD3 CYB5R2 VPS37A ZFAND4 CAB39 OR2T35 SFXN2 IKZF2 FERRY3 GPR119 PTBP3 DDX20 MTMR4 RAD51 DIRAS2 ADH6 SNU13 GSG1L TTBK2 PPP2R1B LGALS3 THAP4 AMPH GNB1L NKIRAS1 NXF3 FAM120B DYNLT3 TBC1D21 ZUP1 UBE2G1 NAT1 CPB1 GUK1 RAB18 P4HB RNF25 LAMTOR3 CLEC3A OPTN TBCCD1 AGFG1 LST1 NIBAN1 P2RX4 MREG NR2C2AP LSMEM2 RASD2 ARMC8 ACOX3 NAPB MCM7 MEOX2 COMMD7 STXBP6 SLC16A4 RAB24 RAB23 SEC24C WDFY1 ZNF587 TCP11 ZNF658 P2RX7 TRIM24 RTN4 EPHA7 RPS6KL1 SLX4 HSD17B14 GSK3B KLK1 C1orf21 MAGEB1 LAMP3 MIA CLEC18C TCEAL8 ABHD17A CLCF1 ZFPL1 CPA3 HBG1 RGS19 GINM1 PWWP3B MAPK3 GAGE1 RPSA THOC3 MAPK1IP1L ARL2BP COX6B1 SPARC SPIN1 SEC31A TCTN2 GALNT15 PGRMC2 VIPAS39 SAE1 NEK11 CCDC186 NR1D1 RNF40 PRDM1 FLOT2 AMD1 SSUH2 DCTN2 MAPKAPK3 S100A3 UBA5 CHURC1 HIC2 NF2 ANKS1A PDK4 STAC3 RXRA ETS1 GSTA1 SCP2 EFEMP1 ELOVL2 SF3B5 PDIA5 QTRT1 GOPC TRUB1 AKR1C1 YKT6 PLSCR4 MOCS3 FGF7 PGRMC1 POLR1D FBXL8 RIOX1 GK TP53I3 ATP1B1 SIRPB1 FEZ1 RDH11 ACD PAGE2 NACA2 KIAA1958 ERICH6 BBOX1 FBRS PFKM SNX8 TLCD3A ILK UCK1 PUF60 TBC1D23 OTUB1 KCNMB4 SLC44A5 BRK1 PEX14 SNX1 SULT2B1 HLA-DMB MYDGF RABL6 CNOT8 COLEC11 DFFA FAHD2A PLLP PSMA2 WDR5B GTF2B ESCO1 KRT15 ITGB8 RAB33A PPIL3 SKIL SDR16C5 BTN2A2 NAA40 FAM161B SEC13 XRCC4 ASXL2 TPM2 BCL2 RBMS1 SLC2A6 IFT43 WDR31 POLR3C KCNIP3 CYGB USF1 IDH1 RAB5B PLXNA2 CAPN3 NEUROD2 SCML4 FCHSD2 OR56A4 QDPR METAP2 HNRNPK GLOD4 SNPH CBS PAIP1 UFSP2 HAPLN3 PIEZO1 CYTH2 NUP62CL PLEKHJ1 CLDN11 GGH TFF2 XXYLT1 NAA50 UBTD1 CENPN KIAA1143 ISM2 ZMYND19 ACTA1 MLIP CIAO3 MAPDA OR3A3 SLC25A18 IL10 RTN2 SPRYD4 ATG4C HGSNAT CTNNBIP1 FCHSD1 PSMB6 JPT1 GPR63 SLC22A2 CLIC4 SCAF4 TAFA5 VSIG4 TES FBXO39 VTA1 BEGAIN KCNJ13 S100B PON2 PCDHGB6 LDHAL6A RAB2B GPRIN2 RAB34 KLRG1 ZFYVE19 GALNS ANXA11 MAGEA4 RAD51AP1 OVOL2 CYTH1 RGS5 CNMD CENPM UBXN6 PSPC1 ZBTB25 MEIOB HPD OGFR HMG20A PREPL TDRD1 GRWD1 TLE3 CETN1 PIPOX TNS1 EIF1AY DNAJC10 CD48 BOD1L2 APH1A TDP1 ANKRD40 TMT1A PTPN2 CABP4 ACP1 HADHB ASGR1 PARD6A ANKHD1 PSMB8 OLFM1 RSPH9 WDR4 MRO YWHAE ANKMY2 PANX1 PAGE5 SCRN2 FADS3 PPP1R7 P4HTM AK3 STK40 SMYD2 MND1 MAP2K5 PRKCZ FMR1 COX7A1 AHNAK2 ACKR5 TP63 AAMP CLEC7A COG2 ATP5F1D MCM8 CIMAP1D ZFYVE9 CDK6 KLHL36 PGBD1 EXO5 EIF2B5 GPN3 CRX RABEPK TAF9 CEP85 EVA1C SPDEF MIS18BP1 DCTD PNLIPRP2 RPL36AL PCBP2 PCK2 TDP2 GPATCH3 ACSBG1 EMILIN1 BAK1 COMMD9 NUF2 IL12RB1 FEN1 AKR7A3 PDE1A TLX3 CFAP68 KANSL2 FGFR4 LCAT LMO2 BCS1L GNPDA2 LMO1 USP48 POLR3F COL2A1 SAP30BP POC1B COL6A5 SLC25A40 SELENOP HABP2 DPH7 KPNA2 LYPLAL1 CARD9 STMN4 CPSF3 EVL PSMA5 DSN1 APBB1 LGALSL SMU1 NME5 RAP2B NAXE ZNHIT6 SNN ZMPSTE24 MAD2L1 RGP1 PLRG1 CCDC51 IDH3G CCDC106 ZCCHC8 ARHGEF28 TMOD4 ATP5PD ZC3HAV1L SLAMF6 AMPD2 ATXN7L1 HSD3B1 CCDC28A RERGL RWDD3 TGFBR2 MAP1LC3B RPS21 PSMD2 GBP2 RAB32 RPA1 ZXDC GYG1 UBXN2A ATCAY PROSER2 TASL GSKIP ANTXR1 RBBP7 IST1 TNFAIP1 ADSL ACTR1A MYL6 CAPRIN2 ARFRP1 SPHK2 PNMA1 NDRG1 SMIM12 RPLP1 ABRACL IFT22 OGA PSMB7 ZWINT ABTB1 SLAIN1 PCOLCE KPNA4 DIMT1 HAVCR2 TYW1 KCNV1 RETREG1 RBM17 TIGAR SYT17 TCEAL5 TRAPPC1 CDK7 DPPA2 RPL27 C3orf52 S100A8 MED8 ASIC4 LEMD1 ALPL PCMT1 EPC1 DCST1 ISCA2 NOC4L TNNT2 NPFF C21orf91 SCGB2A2 TTC16 AKAP1 THYN1 PYCR2 ACTN2 MOB3A CTSL SERPINB2 GNB3 BRCC3 EPB42 ABHD10 BMPER CMBL RAB27A RNF145 BRPF1 MORN3 ARL4A NMRK1 EZR SPRR3 RMI2 TSGA10IP FGL2 PGPEP1 IL12A TET3 TRPM8 MASP1 EEF2K PDPK1 RAB14 FKBP6 CELA2A CD40 EXOSC5 EXTL2 TAF6L ARRB2 GNA12 UBTD2 PSMC1 ZNF385A CEP290 SPRY2 CDC123 SLC6A18 MRPS10 TPTE NUDCD2 STRIP2 ABCF3 HJURP PGK1 GRB2 EFCAB13 VSTM2L SUSD4 ATOSB NCLN RFESD FUZ KPNA1 RAB3IP ALDH3B1 SLC3A1 FSD1L SESN2 NAAA IFT38 HEY2 NLGN3 ZBTB46 PVR AK2 SNX9 PLEKHS1 SAR1B KCNJ8 LETM1 ADAM32 CDK5 IQCK GATA1 CNOT7 UBL7 GTPBP3 TTC27 RFXANK CRYZL1 RNASEK UACA VPS25 NEK10 TIMM44 GABPA NR4A2 IDS APPL1 KTI12 IFT52 ATG4B IL17RA PGM3 RUBCNL ARF4 NFKB1 MITF HAPLN1 TIMP1 OSR2 CORO1C DUSP6 NUDT4 GNAO1 MAPK8IP2 HP CD8B RBPMS OSBPL10 DNMT3L CLSTN3 EGFLAM AQP7 NUDT2 DDX19B PPARD PPM1D PAAF1 MSH2 CRISPLD1 CPNE2 DTNBP1 DOK6 AARSD1 CSTF1 SYAP1 FHL3 HSFY2 WDR45 CSNK1D CFAP299 ERF PDHX RAP1GDS1 SMOC1 S100A14 EDIL3 FLII TTLL9 ZSCAN9 CALCOCO1 DNAJB4 RBFA GAPDHS HUS1 TAGLN BTG3 C9 GATA5 EXOSC3 VGLL2 C1QTNF1 ILKAP ALKBH7 APOA5 ZNF771 PSMB1 RNASEH2A UBE2H DGCR8 SCG3 IL37 ZBTB33 FASTKD4 VDAC2 PPP2R3C TOM1 KNG1 NBPF3 UBE2I C4BPB ERMN PLGLB1 DCAF5 ARL5B SIRT1 TAF15 WDFY3 CBLN4 ALB EIF2A GLRX3 ZNF333 PLEKHG2 CCT8L2 SOX8 CASQ2 TMEFF1 MDH1 LDHAL6B HPCA TMEM106A SF3B3 MALSU1 KCNJ3 SART3 PDCD2 PPBP EIF6 RFX2 RDX CREB3L1 INPP5A BNIP2 ASL BET1 NFKBIA FECH PFDN4 ZNF281 EBAG9 ACOX1 GMDS HS1BP3 SVOP SLC22A15 ODR4 REC8 KCNMB2 THOC1 CRIP1 SH3BP5 TFPT IFIT3 GLTP ISY1 CAPS ZNF215 SERBP1 GLYATL2 KLHDC3 SMYD3 KBTBD12 TSR3 ABHD16A ACTB MTUS2 CKS2 ATP1A3 GSTM3 IDO1 HNRNPR ALCAM HIPK4 CPTP GMEB1 PRUNE2 STRADA STIP1 C14orf132 SKP1 IGFBP2 ACBD6 BLTP3B OR5T1 QPCTL GABBR1 YEATS4 NADSYN1 OR4C15 OLFML3 PITHD1 ARL8B OTOGL CARD14 ACOT9 SLC7A8 TUBA1B RCAN1 DHX16 TCF4 GTF2H3 RECK ZNF280A MTMR12 CACNB3 UCP3 PCYT2 ALDH1A3 HENMT1 WNT5B CA12 TSPAN4 SLC25A24 FAM81A S100A13 BRD9 SUGT1 MYO1B PELI3 PHETA1 OXNAD1 OTUD7B EEIG2 OPHN1 STARD4 UCHL3 PYCR1 PYDC1 CSAG2 CDK15 ARHGEF16 TRIM34 AZIN1 RFX6 TRPM3 MEMO1 NLK CAPN2 DAW1 SUMO4 HSPB8 DPT SSBP1 TMEM126A GABBR2 EFHC1 FGF12 POLA2 GTF2IRD2 PHEX TEAD4 ATXN3 ABLIM3 TCAP PAF1 MSTO1 XPR1 GC POLH MYRF MED22 METTL21A FCER1G TMEM54 STMN1 MFN1 SHMT1 ANO6 SPTLC1 EAF2 APOBEC2 CCDC97 NASP BBS4 GNPTG LMOD3 PACSIN2 TTLL7 DPCD WDR91 SUMO1 CAPN6 GFOD2 SOCS3 MMP13 UFM1 PPM1B PNLIP NARF SYTL2 IFI44 STK36 METTL16 FAM186B MLF2 RPL37A GATAD1 GFRA1 SERPINB9 KHK AKT1S1 ARMCX5 KCTD18 BID HSPE1 CES3 H1-0 TACO1 S100A11 SLC20A1 CRYM PCMTD1 WSB1 EPPIN CAMK1D PRSS35 CMIP PPFIBP2 CDCA4 TNIK ITGB3BP LZTFL1 AK9 PABIR1 C1QTNF7 KEAP1 RARRES1 FNTB DDOST DDC SRP19 SPACA9 CFAP53 PCDHGC3 HNRNPD DGKE SAAL1 GNAI3 CHCHD4 SNCB RTP4 PARP11 GDI1 FMO5 CYP2W1 EIF2S2 SCIN KLHL10 ZNF446 SNX3 MRPL12 STPG2 CELA2B GCAT UBR7 WDR55 PLAAT3 CLP1 NIT2 TEDC2 TECR EIF3G SLC30A5 NPM1 ATF6 SUMO2 EIF2S3 TRIM43 DENND1B SPATA2L MTCP1 STAT5B ZSWIM1 CCAR2 SDF4 ZNF174 CNST MPDU1 PAPSS2 TRIP10 ERCC8 TMEM59 SLC4A1 ZNF585A OMG RASAL1 PROS1 ETV7 CHD1L AGPAT2 TDRD3 GPCPD1 FXN FAM177A1 SOX5 OGN CIB3 EEF1B2 ZMYM3 RAB3C GPI SPR MYL1 CREM WIPI1 SPEM1 PTK2B ARK2N BORCS5 SDR39U1 GOLM1 IRF3 CLASRP TMEM237 KCTD4 FGF1 HSF1 MLX CALM2 CSRP3 PSMA1 ANKMY1 SGK1 ANKRD39 ACTRT2 DMD MRPS30 ACSL6 P2RY8 ASMTL PIM2 FBP2 HCLS1 PSMA8 WFDC6 NUP54 CYTH3 C8orf76 CAPN1 ZNF625 RAD51D OSCP1 ATP6V0A2 MINDY1 NPM3 PRAP1 MAL2 CIB1 YPEL5 PSME2 NQO1 RRAS DENND11 CHD2 C12orf60 ADI1 CNOT6 RBM33 IKBKB ADRA1A TREX1 BEND7 TRIM16 SPINT2 DNAJA4 MAGEA6 SFMBT1 TLE6 DUSP26 MMP19 ENG WBP2NL TLE1 ADAM22 HLA-DOA TARS2 CROT SRRM2 F2 DPH5 RAB28 RAB3IL1 SLC25A20 GET4 DBNDD1 ZNF280D AFAP1L2 STRADB HOMER2 CINP ISG15 MAPRE2 ERCC3 MT1X GRK6 PIN1 FAM131C ZNF655 CAMK2G NIPA1 TRMT6 IDNK MSRB3 HELQ EAF1 EIF3I EPHB3 TTC4 POLR2D CSTPP1 S100P PMPCA MT1H MCCC1 APEX1 ALG13 MRPL1 SERPIND1 ARHGAP42 CD83 TIMM10 CFAP206 CSAG1 TMEM14C PRMT2 PARS2 PRSS1 GFPT2 COPS2 ERP27 WT1 RRP9 MCFD2 ASIC2 ERC1 ATP6V1B1 BMF ITM2C PHOSPHO2 SETDB1 ATP23 L2HGDH XRCC3 RAB17 TK1 NDP FBXL4 POP7 FRMD8 MFSD2A EYA4 BATF3 GLRX5 NIT1 MAP3K7 SCFD1 HNRNPUL1 TONSL GAL3ST1 MAGEA12 ERBB3 SAXO1 XAGE2 ATF6B ECE2 WDR12 COPS7A MT1F ALDH1L2 NOSIP HSPA8 GMPS KASH5 SF3A3 CUEDC2 POLK WNK1 PLCD4 WDFY2 MMP23B CFB CRELD1 NT5E FEZF2 SMPX NIPSNAP1 IVD C5AR1 GRM3 CFAP300 SIRPG LRRC57 MRPS18A ZFP28 MAPK14 ACSM5 SIX5 CT55 TMED8 PILRA KLK6 WDR25 MMP1 FTH1 FAM13A NTAQ1 RUNX1T1 DUOXA1 CMTM1 PMP2 IGFBP4 CD2BP2 PGM5 MRTO4 OR8D4 CERT1 AKR1C2 PRKCSH ARRB1 DAZAP1 PLA2G6 COX6A1 HK1 MECR PIAS2 SH3YL1 FBXO44 IFTAP PGCKA1 CLDN6 BABAM2 ZNF554 TYW2 HS3ST1 RNPEP EEF1A1 KCNS3 MZF1 PP2D1 EIF2B3 SPINT1 CSRP1 PNMA6A TAF7L DYRK2 EPM2AIP1 GSK3A PGAP6 CTBP1 MAGEA2B ELOC JAM2 NSDHL H1-8 LUM NTAN1 RXFP3 SPAG16 SDS PPP6C CPA4 FNDC3B FAM131A TWF2 CCIN SSRP1 GALK2 FBXO25 TMIGD2 TESMIN HOMER3 HDAC6 MESD CDK5RAP3 SH2D3C RIPPLY1 FKBP8 HDAC8 DNAJB8 CSTF2 MIPOL1 SCO2 EIF3E SLC27A2 MED1 RBBP5 SERPINB8 NFU1 RAB4A JADE1 MYO3A UBD GALE IRF9 PSCA H2AP PTGES3 EP400 GPR85 SF3B4 C12orf57 SEZ6L2 LNX1 ZNF680 PKNOX1 DNAJB14 HNRNPC TMEM163 IFIT1 CNOT2 DDX41 CAPNS2 TRIM44 MICU1 CDV3 OAS2 PPP3R2 NCK2 FPGT CALHM1 RNF208 PGM2 IP6K1 AAR2 HAND2 CAPZA2 EEF1D RASSF9 TXNDC8 ALS2CL SART1 C1QB PLA2G12A CXXC5 GPSM1 STAT4 SPRR1A PEF1 NDUFV1 SCD STK32B MAP3K11 GNAI2 CPNE6 CNOT9 ZNF280B RAB3B VCY SRARP GYG2 LAS1L GSTZ1 TMEM174 PPIH LACTB HSD17B8 CASQ1 NSUN7 TNIP2 FETUB SZT2 NAPSA PLG DBN1 TSTD2 ZMYM5 EXOC5 EID1 UGGT2 CTSB POLR1C KREMEN2 MED7 LPAR4 MYL3 BCL2L11 CFAP61 DIXDC1 MPST MYL4 PDCL NFATC3 MYL2 ASB17 NEIL2 KCNRG HPX PCCA PLK1 S100A10 SKAP2 ATP2B3 ZBTB18 NME1 LURAP1L PDGFD GPRASP2 BAG5 JKAMP PIP PPP4R3A UTP18 TRIR OR5AN1 RUVBL2 CFHR3 RCHY1 PRSS12 PDIA6 KLK7 PDE12 FAM107A NUMBL NDOR1 OLIG2 PATE2 CCM2 MAGEB4 TESC WDR1 GSTA4 RABGEF1 FABP5 CNIH4 ERLIN2 NDRG2 PTPN1 EDN3 TSPYL6 RGS14 VSTM2A CDKN2D SNX10 FIP1L1 CEP250 DSTN SIRAL2 IRGC VIT TADA3 EPM2A MTUS1 MAPK7 ZBED1 MAX B9D2 ZNF274 LSP1 PPIL6 NECAP1 KRTAP19-7 AGA ZSCAN31 NR0B2 UBAC1 SHKBP1 PBK ANKRD13A HSP90B1 HMCES GALNT6 SND1 CIBAR2 TPRKB TPM3 ROBO2 SLC35F5 SLC9A6 NME8 RAB7A PLPBP SIPA1L2 TLE4 QKI ARIH2 RAET1G GSDMD LYPLA2 NECAB3 DPP3 VAC14 TRIP13 CCT5 CDKN1B GSDMB PFKP XPNPEP3 DNAJB2 HINFP SRF DNMT3A SCCPDH TBCD CDKN1A THUMPD1 ATG101 PRMT8 EIF4A2 KCNK10 YWHAZ GDF3 FGFBP1 KBTBD6 AP3B1 ATP6V1E1 EPHA4 DHDH HBZ SIRT7 CSNK2B RASSF4 APCDD1 AKR1C4 HOGA1 RFX3 SLC16A10 DNAJB12 CDCP1 HAAO TRIML1 COX6B2 PDCD6 CTHRC1 NUB1 UQCRFS1 TOLLIP SUMO3 IGFBP5 C8orf82 PPID MAPK1 GIMAP6 PITPNB HNMT RAB39B PSEN1 COL6A2 VGLL3 PRAME NLRP2 TBCEL PDCL2 ZNF213 ARHGAP29 CDS2 MRFAP1L1 SLA GHDC NME2 DOK4 LRFN5 NSUN3 GCK DDA1 POLR3D PLCD1 CRTAC1 HSPA13 SLC25A45 LRRC14 GSTM4 EIF4EBP3 SCG2 CFAP92 GPAA1 RPRD2 SLC16A1 FNDC8 MAGEC2 FAM131B POGZ OR2A12 GPS1 KCTD5 BCL2L13 ZNF205 PHYHIPL KCNAB2 TUBD1 NRGN PPM1A CSNK2A1 MPHOSPH8 RGS1 IDH3A CALB1 PSMA3 ATPAF2 CCSAP TCN2 BKGD ALDH1A1 UBE2O IRF4 PLSCR1 HORMAD2 PIGP RPP40 GDPD5 SPOCK1 TNFSF4 ARHGDIG MRM1 ZSCAN20 RUVBL1 ASNS RPL11 ATG16L1 CPA1 RIPK2 GRAP2 PRPF4 TSSK3 TERF2IP DUSP23 MDH2 ARL1 COMMD8 ETHE1 PHB1 TUBB2B GSDMC TSGA13 CFAP161 CAST GSTA3 AXL NUDT3 GOT1 ACTR10 ALKBH4 EEF1AKMT3 CIAPIN1 COPZ2 ABRAXAS2 PDZD11 CTSC DKK3 LPL IL32 ATG5 ZCCHC12 LAD1 TRAP1 PSAT1 EYA2 MAPK12 FSIP1 GSTM5 LOXHD1 TPT1 CLIC1 FOXRED1 GPSM3 GTF2H2 ZC3H14 CALR DBNL HCFC2 THAP1 MDM2 NAGK ASAP3 COPB2 CXCL8 BACC1 WIPI2 EIPR1 RBM3 CDCA3 IFT81 CLDN7 RMI1 BMP7 COL9A1 UBE2S ARSA NMT2 CDC16 TCEAL1 ENTR1 MAT2B PLAC9 CTNNA3 TMEM39B ECHS1 LASP1 MRPL24 GOLM2 C1GALT1C1 PTS GIMAP7 SNX16 ALKBH8 TRMT44 ZNF496 OTUB2 PGBD3 S1PR3 TCEAL9 PSTPIP2 CA10 STAT5A NAP1L3 SRP9 LRRC42 CNBP ADHFE1 DOK3 A4GALT ARHGAP15 DEPDC1B FGR ZCCHC7 UBE2Q2 EIF2S1 FAM124A LGTN GPN2 P3H2 ANKEF1 PRPF40A CDK17 SIRT6 KRT4 SACK1F PPM1K FAM194C URM1 SAMSN1 PIR THG1L PICK1 STUB1 CCT3 MAP1LC3C RTCA TST C14orf93 SETD4 CCDC120 PHYHD1 MGMT GDI2 ALS2 MAGOHB GOLGA5 DNAJA2 ALG2 ZNF85 TOR1A PAXBP1 PFKFB3 SLC25A13 NAE1 GABRG1 S100A6 TRMT1 GOSR2 SRPRB BCKDK ADH1B IFI35 SGCG SUSD2 IFIT2 PTGER3 SLC41A3 MFAP3L SH2B1 DDX59 TNS4 NAP1L2 HOOK3 TBC1D16 CDKN2B LZTS2 AMACR WWC2 DLGAP1 RABL3 PGD SMIM2 MTMR2 SPATA7 SPON2 SNX27 FARSB UBE2T TBC1D7 TMEM270 ACTR6 HES1 ALKBH1 NSMCE4A FBXO38 TMED6 POLR3E HNRNPAB RNF5 NT5C3A PSMC2 TP53 CDK5R1 TMEM40 ALDH5A1 COG3 PSMD3 STAM RAB5A NRBP2 NKD2 NR3C1 HEMGN SH2D2A EZH1 CHEK2 SHTN1 ICAM3 TNFSF18 CDK20 MORN1 MPPED2 SCHIP1 SOD1 TIMM17A TRMT9B PNKP USP53 TLE5 PLEK2 KYNU BHMT2 CSRP2 TUBA4A GABARAPL2 WFS1 NXF2 CORO6 TFE3 ZNF37A LDLRAD4 CD14 HARS1 ATP5PF C1QTNF9 WDR77 HRAS IGL EGLN2 VNN1 PCED1A BTRC SYK NRN1L CDC25B EBNA1BP2 SPA17 G6PD ZNF69 SLC25A19 ITPA DESI1 USP5 DOK1 SHARPIN UNC45A TRIP6 ZNG1A PIAS3 SSX3 EDNRA PMS2 C1QTNF6 ESYT2 NPC2 ITGB1 YJU2B GSN ARPC3 MCC KIZ ARAF GEMIN6 RNF41 TMEM128 MEPCE NOTUM CERS4 PCYT1B TPMT GPN1 COQ8B LTF CCDC32 ERLIN1 EPHA10 METTL1 GLB1L3 UBE3A ARMC1 COPE PAH FBXW11 ELL3 NOL3 SDCCAG8 ABHD16B NHERF1 DCAF6 LAPTM5 MTFMT MYEF2 ADAMTS12 SLC7A1 ACP5 ELOB RMND5B AMDHD1 ACOT13 HSD17B7 SSBP2 TGM4 CRIPTO TRIM27 MRE11 PIP5K1B FAM219A CKMT1B SACK1A RWDD2B SENP1 ARRDC4 CYP4F11 ANKRD50 RUNDC3A ICAM1 C17orf75 ZNF257 CHGB BMAL1 SH3BGR MAPK11 DCAF8 GCNA LUZP1 OR8D1 STAC PPP1R27 SMAD3 HSPA2 CLTA MYOT MYF6 GCLM CCDC102B SAT1 CAMK1 RPP25 APTX CTR9 SLC26A1 LAMTOR2 HSH2D ATRX RAB37 APP PEPD RNASE6 MBIP PPARA KLF4 MTHFD1L LRRC25 NFE2 SGK2 ZNF557 ZKSCAN3 OPRL1 SLFNL1 GNL3 NHEJ1 TCEAL3 PDIK1L CUL4A GBA2 SOD2 PDXDC1 VPS26A CSF3 CDC42SE1 TDG CALCOCO2 BDH2 RIOK3 ZBTB5 AP3M1 NCALD PEX19 NPR2 WWOX MRPS23 CCDC181 MKNK1 FOXP1 UBOX5 KCNAB1 ZNF397 YES1 GTF2I OSBPL11 SHPK ADD1 TMEM74 MEF2C NIP7 ZCCHC4 SKA3 GAS2 STK16 SCML1 DMWD TUBA3E INPP5E ABI1 KLHDC2 OSBPL9 MUC7 NIM1K AK8 MPI

Column: supp_RA117.000014_4537_2_supp_64137_p3hfls.xlsx-Hits_with_motif_GPS_SUMO-SUMO_substrates_with_GPS_SUMO_predicted_motif_high_threshold
Caption: Supplemental Data
Genes (924): OR4C15 WDFY2 GALNS OR56A4 BTG3 ILK GNB3 DNAJA4 BHMT2 UBTD2 ILKAP EPHA10 TST SRF TRPM3 CCSAP STK40 APP PTGS2 PREPL RGS19 NAP1L3 RPA1 TFE3 PARS2 DAW1 ATP2B3 HMCES FAHD2A NSUN3 SEH1L EIF4A2 IFI44 DCAF5 ASXL2 LRRC42 TPM3 SKIL RBM33 CNMD BCL6 TRIM16 LYPLA2 TERF2IP UBE2O LAS1L ZNF557 ZNF771 GOLM1 MTFMT RABL6 GTF2B MAPK11 NFKBIA SOD1 ATP1B1 GMPS KANSL2 IGFBP4 CIAO3 NXF3 TMEFF1 ANKHD1 FGF7 FRMD8 CMBL EIF2B3 GAPDHS PRAME SLC30A5 ACKR5 P2RX7 MBIP OAS2 MYL4 PYCR2 ATP6V1B1 PCDHGC3 PTPN1 FAM194C CORO1C RAD51 ROBO2 XRCC4 CDS2 NCK2 FNTB DHDH EIF6 TMEM74 EVA1C CSNK1D CDK5R1 IRF3 HSF1 AP3M1 COG2 GTF2H2 FPGT WFS1 CCDC97 EZR IDNK HADHB ADH6 ZNHIT6 HOMER2 DYRK2 FBXO38 SEMA3D SAAL1 CACNB3 UFSP2 AHNAK2 C1QB NEIL2 GFRA1 FAM186B VPS26A SPA17 THAP1 PGD ISY1 KLHL36 IDH3A RABGEF1 ERMN LPIN1 PMS2 SLC20A1 LAD1 ZMYND19 RAB34 SYAP1 SMOC1 UBXN6 RGS14 ATPAF2 C17orf75 NXF2 CRK CRIP1 NOC4L KCNJ8 PNLIP SEC24C RAB5B TCP11 GC SDR39U1 ADD1 CCIN RGP1 THUMPD1 MAPK7 CDC16 GIMAP7 LTF TTC27 ZCCHC12 MAPKAPK3 AMD1 SLC16A4 TRIM34 IDH1 EDIL3 PDZD11 HPD PLRG1 HIPK4 PPM1B DDX20 GSTA3 LETM1 ANKMY1 HNRNPAB ATF6 TRIM43 ABCF3 FAM120B PGK1 RASSF4 UBE3A RTCA GSN PSMC1 NPC2 NIPA1 ENTREP1 OPTN ADSL RUNX1T1 HNMT SUMO3 NECAP1 ZNF333 HNRNPD PDCL ARRB1 ZFYVE19 ATP5PF TNS4 CPA3 EYA2 ACSL6 IFT81 SLC9A6 VSTM2A TLCD3A LPAR4 SEC13 GOT1 PABIR1 MTHFD1L CYP4F11 USP48 ARHGAP29 STAC ARMCX5 PROS1 CYTH1 ABLIM3 ABHD10 GINM1 FSD1L HRAS POLR3E SNPH DUSP6 FNDC3B PLA2G6 MAPK1 TPRKB EAF2 EXO5 RAB3IP BRPF1 UBE2G1 HARS1 DDX4 FCER1G C8orf76 CCM2 KPNA1 ANKRD50 EPHA4 NEK11 SEC31A HEMGN NUP62CL RAD51AP1 HNRNPR ALDH3B1 KIAA1958 EIF2S3 DOK1 TTBK2 RNF208 TMEM151A SPRY2 GK ZNF215 UACA ZMPSTE24 GRK6 MAGEC2 MCCC1 MYL1 IL12RB1 NIP7 PSMD2 HORMAD2 JAM2 PCK2 ASNS EPHB3 POP7 MAPK8IP2 SDS OGN GPS1 SERPIND1 HS1BP3 C9 ODR4 SRP19 PDPK1 DDX19B FABP5 OGA LDHAL6A CPB1 SHTN1 DTNBP1 SART1 RMI1 KCNV1 PPP3R2 GATA1 GLOD4 RPL27 ATCAY CAMK1D SCP2 SKA3 HK1 ZBTB5 TET3 RAB7A ARPC3 SCFD1 GABBR1 ALCAM CREM PHOSPHO2 CASQ2 FBXO39 ABHD16A FASTKD4 TAFA5 MITF TRIM28 SPDEF STAT5B TCTN2 TBC1D16 PIM2 STK32B ABTB1 FAM124A KYAT3 OLFM1 ZMYM3 PPARD RAB2B SLC16A1 LDHAL6B NAE1 TSPYL6 UBE2Q2 RGS1 C14orf93 SRPRB PDIK1L TLE1 COQ8B ZSCAN9 BEND7 GATA5 CCT5 RUVBL2 CLDN7 SLC6A18 UQCRFS1 FGFBP1 PPARA MPI ALS2 BCKDK SLC27A2 IRF9 BID DOK3 GDF3 EFHC1 TBC1D21 SNX16 CLEC7A ZNF680 ITPA FBP2 PCDHGB6 ETV7 CD40 NSUN7 WDFY3 SENP1 CBLN4 TSR2 TNFSF4 PLSCR1 DNMT3A CD8B APPL1 ACOX3 SSUH2 ZSCAN31 CERT1 SEZ6L2 EPHA7 CSRP1 GABRG1 RARRES1 KCNMB4 SLC7A8 CHURC1 NHEJ1 NLRP2 ANKMY2 CREB3L1 PDHX PMPCA POLR1C ARL8B GCAT ISM2 GDI1 MTMR12 PPID CDC20B DIXDC1 PSMA1 BTN2A2 SGK2 ERICH6 ENG EPC1 PUF60 MALSU1 DNMT3L CA12 PFKM TWF2 GAS2 FNDC8 CSNK2A1 TDG IKZF2 PGBD1 WWOX TES TBCCD1 ICAM1 ACTR6 SCG3 SRP9 NAGK GHDC GALNT6 SLC22A15 ZBTB25 ITGB8 MYL3 FLII TLE3 RPSA PPP2R1B WDR1 ARL4A ZFP28 STRIP2 NTAN1 IFT52 PAF1 ATXN3 KRT4 RTP4 CTBP1 MEPCE MND1 ARHGEF16 FEN1 TADA3 RXRA USF1 GSDMB FADS3 GNL3 TSTD2 C1QTNF1 DDA1 HDAC6 KCTD4 MOCS3 PDE1A PRMT2 CAPN1 AARSD1 ABHD17A FGL2 SUGT1 ARAF ARL5B PAH SSRP1 SYK OPRL1 HLA-DOA TNFSF18 CFAP299 RSPH9 NFATC3 COPE TUBB2B MTMR4 SH3YL1 FCHSD2 CFHR3 SKP1 TDRD3 PIP PSMA3 TOR1A MKNK1 PRDM1 CD48 XPNPEP3 VSIG4 RASAL1 ZFYVE9 TPM2 GCNA MYDGF RAB27A PIP5K1B NAT1 MYF6 RFX6 STIP1 OR10H5 TTLL7 FGR SGK1 PITPNB MSH2 WDTC1 TRAPPC1 GFPT2 ARRDC4 CNST ZBTB18 UBE2T TMEM59 EVL CHEK2 THUMPD3 AKR7A3 BNIP2 AMDHD1 ITGB3BP PAGE5 RECK ACSBG1 PSMC2 ALS2CL GRB2 TMOD4 PON2 MTUS1 RAP1GDS1 ERF NARF KCNJ3 ANKRD13A PDIA5 TRMT1 GBP2 ATG16L1 HOOK3 NME5 PRPF4 CTSL KCTD17 NFKB1 POLK TAF15 TREX1 KLK7 EDN3 URM1 IGL NAXE EEF1A1 EP400 SETDB1 KCTD18 GRAP2 RBM3 BCL2L2 RAB17 RFX2 MAPK12 PTGER3 CETN1 MPP1 POLA2 CTSC CAMK2G KRT15 SCHIP1 LAMP3 SETD4 SMYD2 HSP90B1 CAST MAL2 TSSK3 IFIT2 NME8 CHGB HNRNPC ZNF37A CMIP CAPN2 TSPAN4 SHMT1 PPM1A ARFRP1 EAF1 NDUFV1 LDLRAD4 LOXHD1 BRD9 TRIM44 CAPN6 ANKRD40 NMRK1 NIT2 OSBPL11 CALCOCO2 EXOSC3 FARSB AKR1C1 ETS1 SLC44A5 UBE2S COPB2 CSRP2 STK36 STAT5A PLEK2 LZTFL1 PHEX AKR1C4 DMD TNIK RAB23 HNRNPUL1 TLE4 PLCD4 SELENOP MFSD2A FBXL5 IFT38 PPIL3 CRYZL1 ARK2N ITGB1 MPPED2 PAPSS2 ELOC COG3 ACP5 KCNJ13 BMPER MCC PTK2B ZUP1 EFEMP1 TAF7L PGRMC1 PDK4 MYEF2 FUZ EIF2S2 MFAP3L FAM13A NAP1L2 ATP1A3 NIBAN1 SDR16C5 EBAG9 TNIP2 ADH5 EIPR1 NR3C1 NUP54 RAB3IL1 ARMC1 CDC123 ATP6V0A2 LMOD3 SUMO4 FKBP8 PIPOX SNX27 PHYHIPL ALG13 GOSR2 KLF4 PCOLCE PELI3 MYL2 PSMB8 NR4A2 SLC7A1 DDX41 WDFY1 ZBTB33 CCT8L2 AKT1S1 SLC41A3 MRFAP1L1 SMYD3 SPR IQCK METTL1 FBXO25 SDF4 AZIN1 LRRC23 GYG1 PLG MRPL1 MRE11 CDK5RAP3 TOM1 LZTS2 RAB5A C1QTNF7 GOLGA5 FAM81A DSN1 NF2 KCNRG ZNF554 SHKBP1 SLC25A45 RGS5 GMEB1 WDR77 TYW2 CHD2 IDH3G NEUROD2 KIAA1143 SF3B3 PGM3 RBMS1 EZH1 PCMTD1 CPSF3 SUMO2 ASMTL POLR3D ZNF280A ZFAND4 PPIH NOTUM MLX PLAAT3 PAGE2 MFN1 MSTO1 PPIL6 CPNE2 SVOP RUVBL1 PCBP2 JADE1 DDOST PEPD AGFG1 UCP3 XAGE2 BLTP3B TECR CTR9 CNIH4 C1QTNF6 ZBTB46 RAB28 TPTE OPHN1 RDX VGLL2 ZBED1 MRO JPT1 MOB3A GRM3 DSTN SERBP1 SHMT2 WDR91 SCRN2 AKAP1 ZNF280B SPEM1 HSD3B1 ACTR10 FAH SDCCAG8 PPFIBP2 GSTM4 ACSL4 AXL GABPA TMEM40 TGFBR2 RWDD2B USP5 THOC1 TYW1 PICK1 CARD14 SLC3A1 DMWD GTPBP3 HABP2 MRPS5 IFT22 ARIH2 FMR1 TRIP10 SYTL2 SIX5 ATG4C COLEC11 PAXBP1 BMAL1 RAB3C KASH5 MAPK14 UBR7 DDX59 CRTAC1 HSPA13 CBS STARD4 ZNF658 PFDN4 NEK10 ACTR1A TIMM44 HSD3B2 CINP RNPEP SULT2B1 TRPM8 BAG5 ANTXR1 DUOXA1 EIF2S1 RUSF1 PIR NBPF3 SPOCK1 STAM CUEDC2 SAMSN1 AMPH CLIC4 APEX1 HAUS6 REC8 PPP2R3C GTF2H3 PGM2 TDRD1 TP63 GSTA1 SLC25A18 SLC25A24 NPM1 CFAP161 HNRNPK GDI2 PGAP6 CALCOCO1 DGCR8 ZNF281 SOX5 TRMT6 SPTLC1 INPP5E PLPBP LDAH SIRT6 ERP27 GLYATL2 NR1D1 RAD54B PSMA2 CTNNA3 ZC3H14 LCAT DCST1 BTRC RTN4 FAM177A1 G6PD SOX8 RNF25 S100A10 OR2A12 HCFC2 TNFAIP1 MEIOB CYTH3 POC1B TARS2 COMMD9 CIAPIN1 WDR5B WFDC6 PDGFD YEATS4 MAGEB1 LRFN5 ACOT13 KNG1 CDK17 TRIM24 COL6A2 SCIN KLK6 ZCCHC7 SHPK MYO1B NKIRAS1 CSTPP1 GMDS CUL4A
